Gene lists read by software from the paper's tables and supplementary files (Rummagene). Names were converted to human gene symbols, whatever the organism studied; row order is not kept.

Genes (12): KIF17, KIF21B, KIF5A, KIF4A, KIF3A, KIF3C, KIF21A, KIF5B, KIF13B, KIF11, KIF5C, KIF3B
Column: 13041_2021_873_MOESM1_ESM.xlsx-Table_S1-Unnamed_9
Caption: schema. B Analysis of kinesin expression from RNA derived from tissue of the PrL **1**  Additional file 1. Data and statistical analyses used for preparing the figures in the manuscript

Paper: PMC8573985
